Paper: PMC9670284
Gene lists read by software from the paper's tables and supplementary files (Rummagene). Names were converted to human gene symbols, whatever the organism studied; row order is not kept.

Column: ao2c05113.nxml--primer
Caption: dehydrogenase (GAPDH), and calculated with the 2–△△CT method.44 The primer sequences are shown in **Table 1**  Primer Sequences Used in RT-PCRGAPDHCRALBPRPE65RHODOMITFNPR-ACOL I
Genes (5): GAPDH, MITF, NPR1, RLBP1, RPE65
